Paper: PMC7378643
Gene lists read by software from the paper's tables and supplementary files (Rummagene). Names were converted to human gene symbols, whatever the organism studied; row order is not kept.

Column: ijbsv16p2442.nxml--SRs
Caption: Dysregulated SRs' expression in cancerSRSF1SRSF2SRSF3SRSF4SRSF5SRSF6SRSF7SRSF9SRSF10
Genes (9): SRSF1, SRSF10, SRSF2, SRSF3, SRSF4, SRSF5, SRSF6, SRSF7, SRSF9
